Paper: PMC6947885
Gene lists read by software from the paper's tables and supplementary files (Rummagene). Names were converted to human gene symbols, whatever the organism studied; row order is not kept.

Column: mmr-21-02-0786.nxml--Unnamed_0
Caption: years (P=0.05). The remaining TLRs exhibited no significant association between expression levels and survival (**Table II**)  Analysis of overall survival in relation to TLR expressionGeneTLR1TLR2TLR3TLR4TLR5TLR6TLR7TLR8TLR9TLR10
Genes (10): TLR1, TLR10, TLR2, TLR3, TLR4, TLR5, TLR6, TLR7, TLR8, TLR9
